Paper: PMC10349813
Gene lists read by software from the paper's tables and supplementary files (Rummagene). Names were converted to human gene symbols, whatever the organism studied; row order is not kept.

Column: 41419_2023_Article_5971.pdf-9-Unnamed_0
Genes (5): GAPDH ZBP1 CAVIN1 RIPK3 MLKL
